Gene lists read by software from the paper's tables and supplementary files (Rummagene). Names were converted to human gene symbols, whatever the organism studied; row order is not kept.

Genes (115): A2M, ADAMTS9, ADGRE1, ANKDD1A, APBA2, APCDD1L, ASCC3, ATP2B1, BAP1, BPIFB6, CBLC, CD200R1, CDC42EP1, CDKN2A, CEP126, CES3, CFAP52, CNMD, COL24A1, COL8A1, CSNK1G2, CYP7A1, DDIAS, DDX60, DIP2A, DOCK5, DPY19L4, DRC9, DRP2, DTX3L, DYSF, EHBP1L1, EPB41L5, EPX, FAM194C, FARS2, FAT2, FAT4, FDXACB1, FLG, GDI2, GPANK1, HASPIN, HDAC4, HELZ, HELZ2, HEXB, HIVEP2, HLTF, HOXC8, ICA1L, JCAD, KRAS, LCE1A, LHFPL5, LRP1B, LRTM3, MAF1, MAGEA4, MAML3, MCM3AP, METTL25, MPO, MYO5B, NACA, NR2C2, NRP1, OPRM1, OR1A2, OR2M3, OR51B4, OR5D18, OR8D4, OTUD4, PARD3B, PCP2, PDGFD, PDPR, PKD1, PKN1, POLG, PPP2R3A, PRR22, PRSS55, PRSS58, PSG1, PTPN13, PWWP3A, RAD51B, RASGRF1, RPTN, RYR1, SERPINA12, SIRPD, SLC3A1, SMG5, SMURF1, SNF8, SOSTDC1, SPAG4, SPATC1, STARD9, SUN5, TEPSIN, VNN1, VPS36, ZAP70, ZFP37, ZMYND12, ZNF180, ZNF223, ZNF492, ZNF761, ZNF80, ZNF836
Column: PIN-75-485-s004.xlsx-sheet1-Unnamed_1

Paper: PMC12477573
